Source: Rummagene, which extracts columns of genes from supplementary tables. Genes are given as human symbols even where the study used another organism, and not in the table's order.

Genes (356): KLLN, BBC3, GABBR2, TRMT6, EXTL3, ATCAY, ZW10, ZFTA, RUSF1, ALG12, RBFA, TRIM66, DLG4, GSPT1, FASN, PORCN, UQCC1, HPS4, PCDH8, PHF20, RASD2, BTBD6, SIM2, CORO2A, SMIM17, DOC2A, LAPTM4B, OSBP2, CCDC183, ZFPM2, RGS9, SERP2, KCNJ11, PVALEF, CRABP1, ZNF239, CACNA1I, STK32C, MAZ, ITPKA, PSMD7, PHYHIPL, GLRA2, ARF3, VTI1A, CHRNA7, IPO5, HAS1, RBM20, CCND2, AP1B1, CYP46A1, MRPL42, MCU, REXO5, RYR1, VSIG10L, CNFN, TRAPPC6B, MEAK7, PRNP, PNPLA5, C1QTNF4, WDR24, FAM156A, NSMF, OTUD5, CDK16, PDHX, KIFC2, SCARF2, PDK2, FXR2, MLX, ANKLE2, ADCY9, LIN7A, RABGGTA, ESRP2, KCNN1, PRMT7, RPH3AL, KLHL34, SBK1, KIF5A, TOM1, ZSCAN2, FAM90A1, GNB3, UBE2O, CA11, CENPP, PCNT, OSTF1, TM2D3, CRB3, PIP4P1, YWHAH, CHM, AMBRA1, FGF9, HECTD4, NOVA2, MRM3, HES7, RCCD1, PLBD2, PACSIN2, SLC35F4, CHP1, MAPK6, NHSL2, PHLDB3, TOP6BL, TRPM2, AP4S1, TTC9, GABRB3, TUBB8, PANX1, RALGAPA1, BMERB1, ACACA, TMPRSS9, CACNG8, MBTPS2, MEI1, MYPOP, CCDC177, ACYP1, DKC1, FBXL15, ZNF223, CDK17, AMER1, P2RX6, LMO1, INPP5F, KLF5, ZNF592, SOX1, MMP15, IL17RA, DACT3, GALR2, DRG1, TTC7B, ACOT8, ANO1, FXYD6, PPP1R37, MAP3K10, GGNBP2, NANP, VWA8, MCHR1, SLITRK5, HAPSTR1, GBF1, SMIM10L2B, CSNK2A1, NOLC1, PGAP6, PTPRS, LPIN2, MAPKAP1, LZTS3, NALCN, FHIP1B, ANXA11, ZFP90, CDC6, LRP3, HDIP1, OSBPL8, KCNAB3, DGKZ, SIAH3, LDHC, GSTO2, LGMN, EIF2S1, MTDH, KPTN, SFRP5, EXOSC6, DBNDD1, FIGNL2, TMED8, CHGA, SCAI, COASY, SLN, CMTM4, RNF34, PIP4K2B, TUBB4A, TRMT9B, MYBBP1A, GALC, PPP1R16B, CCDC62, TECTA, SPIRE2, MIEF2, DKK3, ARSG, SEC16A, OAT, MAN1B1, VAMP2, C12orf43, PLPP7, SLC2A13, ABCC1, APP, AR, SLC35A2, FRAT1, LYLDT1, GDPGP1, SLC16A8, DEAF1, FAM234B, WDR25, RALGPS1, RHBDL3, ATP6AP1, CTIF, DESI1, CAMK2G, LEO1, KLHDC2, U2AF1, SSTR2, KIRREL2, PLEKHA5, MADD, DDX6, LAMP5, TSNARE1, KREMEN1, SHC3, PRMT1, DHRS13, MYCBP2, GABPB1, CDH3, NACC1, ZNF618, PARP11, STXBP6, SLC8A2, TFE3, BMP2, CYTH2, LTBP2, APBA1, PEAK1, NXPH3, NBR1, DCAF12L2, ATRNL1, SIK2, NPTX1, VMA12, EARS2, FOXK2, MYADM, WDR88, JAG2, PHLPP2, HLCS, SENP8, MAFG, DCLK1, TBC1D16, ELK3, LBHD1, MAGED1, CCDC47, POLR1G, EPOP, SYT12, WDR13, TSPAN18, ZCCHC12, NIN, LILRB5, PLCXD1, MAST1, UBE3B, MFSD12, NIP7, GDPD5, VCPKMT, ADISSP, ZNF667, PSPC1, AKAIN1, TMSB15A, USP31, SLITRK4, TMSB4Y, KLHL9, ZNF267, ZNF610, SENP3, SRRM4, SLC35E1, ZDHHC22, ZNF367, TBCD, LRRC57, METTL22, HUNK, MYO15A, HSD11B1L, TBC1D25, PITPNM3, SESN3, AIFM2, BRI3BP, SLC27A2, CAPN1, MACROD2, HRK, SREBF2, C11orf58, NGB, TP53AIP1, EBP, SMPD3, PLPPR2, TG, PELI3, USP27X, FLYWCH1, LRFN1, CBX7, INSC, NEDD4L, JKAMP, ZNF521, ABAT, PPP1R1A, ARMCX1, SLC33A2, TMEM229B, PALM3, CDK20, SLC35G1, CACNA1B, CELF1, SMARCD1, RFC5
Column: elife-70779-fig8-data2.xlsx-Raw_enrichment_results-Unnamed_278
Caption: of the adjusted p-value of each term. See also Figure 8—source data 1 and **Figure 8—source data 2**  Enrichment results of the genes in the consensus module (colored ‘turquoise’)

Genes (356): ALOX15, EPS8L2, ELAVL3, LIN7A, KDM5D, C11orf71, PRKCG, RRP1B, PLA2G15, TIGD3, POMT1, MED31, NR4A1, CDH2, GPR83, OCRL, CHRM4, NEFH, TMEM186, TP53I11, SORL1, CRIP2, FBXW8, RAB40C, NOVA2, UBFD1, EML1, MANSC1, ZNF470, ELOVL3, LASP1, LASP1NB, NR4A3, TIMM50, DIAPH2, ECD, TOM1, GIT2, IGFL4, SPIN1, AR, TRIM66, GRK2, RANGAP1, DBP, RPS6KA5, LONP1, KPTN, CMAS, VPS35, CACNG5, IL17RA, CFAP20, ZFP28, CHP2, CSNK1D, BLOC1S3, SYP, GSG1, CHGA, CCDC6, CDHR1, PAK5, KBTBD4, DYM, KIAA0513, TBC1D25, BAIAP2L2, DPP3, TCF20, DYRK1A, LTK, LIAT1, MPP1, UPK2, ANKRD52, ANKEF1, GPI, HAUS2, RTF1, ZNF235, GABPB1, ZFP90, PBX3, LETMD1, CNTN1, ADAMTS5, VPS53, PRDM10, COCH, RETREG3, APBB1, SHANK2, ABCC1, OBI1, ZNF615, KIF12, GOLGA7B, FBXL16, ATG13, AARS1, AP3M1, GABRA5, TVP23B, NKRF, MYCBP2, MED26, WSB2, FGF14, SIX4, ABHD12B, MIS18A, DDRGK1, CKS2, ESYT1, ABCB9, PISD, ARG2, APAF1, STRN4, MAST3, WASHC2C, USP11, HAPSTR1, SPATA7, CNTN5, ATL1, RNF157, BICDL1, PTPN5, SMIM10L2A, PHF20, FAM117A, ZNF528, MLX, PWWP2B, CHRNA5, PCSK1N, NYNRIN, ST3GAL1, TMX4, ABCC8, PNPLA3, SREBF2, BEGAIN, ADGRB1, MAPK6, STK24, DIPK1B, ZNF821, TLL2, ARMH4, RDH13, NRIP3, LRRC20, DGKH, MBOAT7, OXR1, MAMDC2, DGAT2, TMED6, RABL6, SCN4B, CYGB, CA7, GABBR2, ZNF592, NCR3LG1, NKX1-2, CACNA1A, AP2A1, PRRT2, DCLRE1A, GNG7, TUBB4A, ZNF484, ZNRF1, FOSB, SYNGR1, IER2, GFRA1, ZMYND11, PSMD11, ALPK3, ERICH5, FXR2, FSCN2, KANSL2, CDH3, EBP, ACOT9, PRC1, TACC2, RCOR2, LRRC14, PARP6, MEIS3, TCF25, PPFIA2, RFK, PIM2, ASMTL, BCL2L10, ZNF772, SELENOV, DNAJA3, SLC12A6, SORCS3, NETO2, TIMM22, ZSWIM3, TTLL1, NF2, YPEL1, PSD, ERICH6B, ATF7IP2, MLLT1, SLC8A3, CDKN2A, NMRK2, ZNF219, TMED8, LRRC37A3, PJA1, KLHL1, GRIN1, SYT12, SHISA9, EIF2S3, NUDT15, WDR13, BEX1, TMEM63C, BMAL1, TMEM121B, HABP4, LHB, FOXRED2, TMEM74B, STXBP1, RASD2, SHBG, KLHL10, NOMO3, PRKACA, MAGED4B, SOHLH2, MCOLN1, QTGAL, FBXO33, MAGEH1, SULT1A2, FOXH1, ARMCX5, RTL5, SCG5, AACS, CDC25B, ARL4D, TANGO6, BAIAP2, KREMEN2, PLBD2, GRIN2B, GIT1, RAB40B, PIGQ, BRMS1L, TRMT6, PLCB4, RAB37, MEI1, AFF2, SPRING1, AP1S2, ADNP2, F7, ARHGEF25, SGCG, DMXL2, UNC45A, RTN4RL2, FJX1, SLC24A3, MPHOSPH8, DLC1, EPB41L1, COG1, PANX2, SGSH, SRP54, SARM1, GRP, NUDT14, SAMD15, DRG1, DDN, TADA2A, CCND2, EPB41L3, SLC35F2, MOAP1, ALKBH5, LRP3, TRPC6, GDAP1L1, C11orf58, NTN4, BSCL2, SKA3, MN1, PHLDB3, NKPD1, ZNG1E, CAMKK2, FDXACB1, CRYM, DCT, SLX9, MAP3K9, C10orf95, ADSL, CACNA1F, DHRS11, NAPA, CDK17, PI4KA, ZNF575, FRAT2, ALOX12B, PFAS, TLCD3B, HSPA5, ZNF267, RPH3A, ALKBH6, HLCS, TIGAR, TTC9B, PNPLA7, ATCAY, PANK1, DUSP4, ZNF468, SAMD14, LINGO1, KDM2B, NUDT11, YBX2, MCTS2, USP5, ESRRB, LAPTM4B, BBIP1, TUBB8
Column: elife-70779-fig8-data2.xlsx-Raw_enrichment_results-Unnamed_279
Caption: of the adjusted p-value of each term. See also Figure 8—source data 1 and **Figure 8—source data 2**  Enrichment results of the genes in the consensus module (colored ‘turquoise’)

Genes (351): GEMIN4, KCNJ14, SREBF2, FGF13, EPN3, SLC25A23, ZNF653, ABRAXAS2, CLIP3, XBP1, ZNF41, ATRNL1, SHOC2, SAMD15, B4GALT6, FBXL16, TM9SF3, FKRP, POP1, SACK1G, GBF1, SNAP29, PSMD12, RRAD, PPP5C, CEP126, TBCD, PACSIN2, WNT11, JMJD6, PRDM11, TTC9C, CACNG5, NRIP3, AJM1, UBR7, SNPH, FBXL15, SLITRK5, TPX2, PIWIL4, PRR14L, TERF2, ANKS1B, DIP2C, SNAP25, PRR36, KCNJ11, RBFOX2, ALPK3, MAPK1, CSNK2A2, ZFAT, SPTBN4, SKA3, DEGS2, SPRING1, SEC23A, CDIP1, EPOP, N4BP1, GSR, NGB, SLC8A2, EIF2S3, CEND1, DACT1, KCTD17, CCNA1, CACUL1, DLGAP4, STXBP6, BIRC2, INPP5A, SLC7A6, MARK4, FADS6, ATP8A2, WDR13, XRCC1, BCL2L10, EFNB3, PSPN, ADISSP, PMM2, PEX26, PDK3, SUPT16H, PARVB, FGF9, PITPNM2, ZNF470, PPHLN1, PCDH19, PKMYT1, CSTPP1, HAS3, CHRNA3, CAMSAP3, ZMYND19, KRT86, PPFIA2, LPCAT4, HS6ST3, EPB41L1, RPA1, SLC37A1, DNAJA4, KCNC1, BORCS5, DCUN1D2, TTC8, LIN7B, HYOU1, TVP23A, USP51, SLC26A11, MPZL3, ITPKA, CSRNP2, RAB39B, LRRC4C, VPS53, KLF9, NLGN4X, CITED1, IDS, STRN3, LENG9, SLC6A15, ANKEF1, MAGED1, TMEM121B, RRP12, PHLPP2, C17orf100, ZFP1, CACNA1G, ZDHHC24, CACNB3, SPOCK2, OBI1, CELF6, FBXO31, SEL1L, TUBB3, ST8SIA1, UBE2I, ZMYND11, FTCD, C11orf87, DYRK1A, TESC, TMX3, ADGRL1, ELAVL2, RHEBL1, PLXDC1, PNMA8A, MCAT, TAOK3, SSTR1, DRD2, DUSP3, ELK3, SEPTIN6, RAB35, PDCD2L, ZSCAN1, COPB1, ACTN1, MIEF2, IFNAR1, VPS39, LCN15, DENND6B, ERICH5, TSPYL2, NTRK3, ZNF503, SMIM17, SEPTIN3, RETREG3, AMBRA1, RANGRF, LYSMD2, PPP1R3F, TRIM3, ENO2, C8orf48, RCCD1, PLCB4, PPP1R12C, PPP1R16A, MBD2, RASD2, SNX32, SLC68A1, RGS6, TMOD1, FOXK2, ADAM21, RALGPS1, NIN, TASP1, MAPKAP1, EIF4ENIF1, DIRAS2, CADM1, STX17, MAPK3, ZDHHC13, ZC3H7B, CORO6, TUBG1, THOP1, NR4A3, IPO7, OTUB1, RNF208, IRF2BPL, NALF2, SOCS7, HES7, ZNF28, ENOX1, PSMD7, HPRT1, AP5S1, DMXL2, ATP2A2, THOC5, TANGO6, LRFN5, MGAT3, CACNG4, RTN4RL2, TEX30, PIGS, H4C16, PRKCG, GRIN2B, NMRK2, ZSWIM9, FERRY3, OTUD5, COL27A1, CACNA1A, WNK2, RNF215, C1QTNF4, RAPGEF1, TCEAL1, PLEKHA1, TNK1, PDXK, NOMO3, SLC25A17, AGAP4, DTX1, PJA1, ARC, KCNC3, CBX6, GCNT1, ACLY, NCR3LG1, SV2B, ACTR6, APAF1, TP53TG3D, SORCS1, ANKRD13D, DLK1, KRTAP5-7, ZNF365, YPEL4, PALM3, EPB41L3, ARHGAP28, PRPSAP1, CTSA, TM9SF2, DNAJC9, OPA3, ARHGDIA, SH2D3C, CDIPT, MRTFB, CCSER2, DACH1, PPP2R1A, TUBGCP5, APLP2, FITM2, INSM1, TBC1D25, ISM1, CLCN5, GNB5, CHP2, TMEM62, KCND1, ITFG1, ZNF233, WDR24, ZNF658, PIK3R2, SLC38A6, HEMK2, GLTPD2, GRK2, ZNF181, FOXD4, ORC6, ANKRD24, UBASH3B, MIP, CA11, TRIM9, BTBD6, CRTAC1, RSPO2, CCDC88C, RAB37, MOAP1, ZNF575, TIGAR, RHOF, EEF2K, TMEM38A, SYAP1, GPRASP1, SPRYD4, SUCLA2, KDM2B, SULT1A1, FNDC3A, CDK5R1, GABRG3, TMEM200C, CACNG7, KIF20B, ITGA3, SHC3, DYRK1B, TMEM132C, SHC2, GRIN2A, PIM2, PRKCB
Column: elife-70779-fig8-data2.xlsx-Raw_enrichment_results-Unnamed_280
Caption: of the adjusted p-value of each term. See also Figure 8—source data 1 and **Figure 8—source data 2**  Enrichment results of the genes in the consensus module (colored ‘turquoise’)

Genes (349): UNKL, GATD3, SYT13, ZNF628, PRC1, SLC39A9, U2AF1, TUBA8, LARP4B, ARIH1, ZNF554, CHGA, PCNT, GJD2, YPEL4, KITLG, FBXW5, RAD51AP1, DPH1, SETX, CRABP1, TGFBR3L, BCR, SLC6A15, CDC50B, CDADC1, TUBG2, KCNK15, C10orf95, SNAPC2, ANKS1B, SLIT1, SPRYD4, PRR14L, DEPDC5, ABHD12B, SYT15, ASGR1, SACK1G, RNF112, CLDN6, C1GALT1C1, KCNMA1, INSC, H4C16, SEZ6L2, SLC16A2, TMLHE, TEF, IRGQ, TUBGCP4, GOT2, GLT1D1, NELL1, EGR2, DIP2C, GLS2, SLC25A41, CAMK2G, PRUNE2, TUSC1, RASGRF1, STAC2, CIPC, ZNF385C, PSCA, RTTN, SBNO1, C11orf68, CACNG4, UBXN8, DCAF4, SLC25A22, GVQW3, GLG1, CTSF, HAPSTR1, GARNL3, ZNF106, FOSB, VAMP2, TMEM132E, ZSCAN18, ADAM12, MPP3, TTLL12, IPO7, MAGED4B, KRT81, ATF7IP2, SIN3B, NALCN, POP1, SESN3, NPIPA7, SNCG, MIEF1, NOVA1, B4GALNT1, RBBP7, RAB40B, SLC25A15, GNB5, QTGAL, NF1, MINK1, HS3ST2, CDK17, AP4S1, EPOP, ZPR1, FXYD7, TXNDC16, CACNB1, POLR2A, DBNDD1, COG1, OTUD5, ZMYM3, GEMIN4, NIPSNAP1, RNF24, PPTC7, SSTR3, CES3, LEO1, LMTK3, ZNF48, FLRT1, MCU, SHD, DAAM1, RNF6, TMEM74, UBQLN2, PBX3, TASP1, GPR19, SIRPA, PSMC4, CALM3, MGRN1, ISM1, GRIK1, ENTREP2, TMEM185A, TDP1, HAS3, VAT1L, ADAM20, PRKCB, PDK2, GRIA4, PORCN, H2AJ, PARN, FBXO33, ZCCHC18, ZKSCAN2, PSD, NDEL1, DRG1, ADRA2A, ARSG, RABL6, DZIP1, XRCC1, PRMT7, NOTUM, FOXRED2, FANCM, GNPTAB, FLOT2, DDX24, BIRC2, ZW10, MAGED2, CACNA1G, UNC79, KCNAB3, ATG13, SLC12A5, ZNG1C, ZNF229, MFSD11, LYPD5, KREMEN1, SERGEF, PDK3, RHOF, CLEC16A, C2CD5, SACS, LASP1, CBX7, CHTF8, POU6F1, LTK, AHSA1, FAM120A, WDR13, RBBP9, ADAMTS8, KNDC1, HCN2, ANKRD13D, TMOD2, PHKB, C2CD2L, UBE2O, TRAPPC6B, HTR7, TMEM223, FBXL16, CTR9, PAK5, FNDC3A, P2RX6, DNAJC28, STS, CRB3, ATP6V1G1, API5, SMARCA2, RTN4RL2, RND1, KCNJ11, JHY, CNNM1, PRDM15, TMEM143, NPIPA9, MYO5A, ZNF835, PABIR2, GALNT16, KRTAP5-8, LTBP4, SNRPN, OXGR1, KHDRBS3, ST8SIA3, PRKACA, HDIP1, CACNA1B, ST8SIA2, TERF2, ASPDH, SLITRK1, PSMD7, SERP2, TUBA1B, ABCC8, NETO2, ERCC2, MTCL1, PRICKLE1, CA10, ZNF215, CACNG8, BCL7A, FLRT2, NIPAL2, STX17, PDXP, ELL, CLP1, PTPRM, PRNP, ZNF630, GNG13, NDRG3, GFRA1, EFNB2, PPP1CA, TCF20, L3MBTL2, ZNF382, EXOSC6, TMEM200C, CSTF2, SPTLC1, DMWD, CDC25B, MAFG, SYNDIG1, CYSRT1, RDH13, SPRING1, GAS6, REM2, INVS, AKAP8, EIF3C, EIF3A, NTRK3, GLOD4, FERRY3, EXOSC1, MADD, SGCZ, C10orf88, NCBP1, PEX26, PNMA8C, ACTR6, KCTD2, ECSIT, SLC33A2, KPTN, SLC17A7, ARHGAP20, DET1, LYSMD2, HEATR3, RNFT2, TUBG1, LHB, MYADML2, RBP5, RTL1, CKS2, ADSL, ZFAND5, ACTR1A, FBXO21, ASXL3, DSN1, GPRASP2, SHISAL1, XPNPEP1, WARS1, MZT1, ST6GALNAC6, SIRT4, SUDS3, JPH3, ZNF468, CRIP2, SBF1, ENDOV, NUDT10, GRIPAP1, ARCN1, XKR7, ZNF610, PCSK1N, TTLL1, NAPA
Column: elife-70779-fig8-data2.xlsx-Raw_enrichment_results-Unnamed_281
Caption: of the adjusted p-value of each term. See also Figure 8—source data 1 and **Figure 8—source data 2**  Enrichment results of the genes in the consensus module (colored ‘turquoise’)

Genes (356): EIF1AD, CCDC87, JMJD6, ARHGEF17, DMKN, NHSL2, EIF4ENIF1, RALGPS1, LRRC57, NUMBL, MAP3K10, ADGRL1, MAPK8IP3, CFAP410, NOP56, OTUB2, ZSWIM9, SLC35A2, DDX6, PORCN, ZDHHC22, ARMC7, SLC47A1, NDUFAF5, ANKEF1, PDGFD, MEIS2, DBP, TEDC1, LEO1, IL17RA, ALOXE3, FBXL15, CDH24, HS6ST3, SAMD14, VPS13A, AP3M1, PLEKHD1, ANO4, PGAP3, POLR3A, CBLN1, RIMS4, NEDD4L, GATC, ZNF582, ANO5, RMI2, TMEFF1, MYH10, SYNGR1, SPRY3, SGSM2, DOC2B, SRP54, SRRM4, FAM174B, MESP1, MPP2, NUDCD1, MRTFA, RADX, CABIN1, CA10, NOMO1, PCSK1N, NUDT4, VLDLR, NCR3LG1, NETO2, CADM1, OCEL1, KIF11, CELF1, CD99L2, AARS1, DDX55, CDYL2, YWHAH, JKAMP, ZNF544, PTPRM, NUDT11, LILRB5, FXYD6, HS3ST4, WDR25, BLCAP, INSYN2A, LARP4B, LY6K, HAS1, RAC3, CEP126, SLC35C1, SAMM50, ZNF180, GABRA5, ALOX12B, TVP23A, CHTF8, FADS6, SSTR3, TUBB8, PRMT1, ZXDB, LRRC14, WDR37, NAPA, VPS33B, BCL2L10, LIG3, H2AJ, BECN1, TFE3, AJM1, NOVA2, PTGES3, ZNF829, PUS7L, APAF1, CDS2, CRB3, SPTBN2, TMEM132D, RAB12, DACT3, FBXO21, PACSIN2, PIM2, ZNF169, DGKH, ARPP19, NPTX1, CBLN2, AP2A2, TAB3, TP53BP1, JPT1, CLUL1, NANS, MOSPD1, FXR2, MMS19, TEF, NRXN3, SYNGR4, CHRNA5, TUBB4B, LRFN5, SLC4A8, APMAP, BFSP1, FAM156A, TBC1D25, LONP2, NOTUM, KRAS, TBCD, ZNRF1, POLR1G, HCN4, RRP1B, TUBB4A, PARPBP, SNAPC2, CCDC177, CDK8, BRAP, TUBGCP2, DHPS, TOX3, CTXN1, SLC37A1, GOT1, TRO, ACTR6, SSTR2, TSC1, EIF4G2, DSN1, DLG4, ZNF222, TUSC3, PRPH, ATF7IP2, CSTPP1, MAN1B1, GRK5, SLITRK5, LASP1, GLOD4, MDGA2, ADRA1D, CTR9, FSD1, SPMIP5, CPAP, YPEL4, GPR137C, PSMD12, EXOSC6, TIMM8A, CAMTA2, HSD17B12, SHANK3, RAD51AP1, WIZ, PIP5K1B, MAPK6, CHAMP1, DESI1, HINFP, RRP7A, PFAS, LIN7B, MGAT5B, KLLN, NDUFA9, TM9SF4, GALC, TXNDC16, KCNN4, BRSK1, KITLG, ZNF689, REX1BD, KPNA3, VTI1A, STIP1, ELFN2, GOLGA8H, HSFX1, STAC2, GART, B3GNT4, DHRS13, CACNB1, KLHDC4, PSMC1, KRT8, BICDL2, PITPNM1, NONO, MSANTD4, CDH8, NIPAL2, NRBF2, CLSTN3, SEL1L, KCNH4, OPCML, SLC68A1, RASL10A, MOAP1, TPSB2, MRM3, B9D1, CDADC1, UBE2I, KCTD13, WDR74, DET1, MBNL2, FGF14, ATP8A2, SCML2, ZNF280B, USP31, FBXO33, HUNK, RERG, ARHGAP36, CAPN5, MAPRE2, SFXN2, KLF5, COCH, LRRC37B, ECD, C9orf40, SMNDC1, RNFT2, SIAH3, LRRC36, KCNC1, CHST15, IARS1, TANGO6, RTN2, PLAA, GNB1L, RTL6, MAP3K9, MCAT, DDX3Y, NRG1, PRKCG, STXBP1, TUBA8, NALF1, SHROOM2, FRAT1, NEXMIF, PPP4R4, GLS2, INVS, PIP5KL1, MARCHF9, KCNS2, TTC9B, ZNF556, NF2, DIRAS2, ABCC8, GLYR1, TMED3, MYADM, FKBP11, VN1R1, BCL7A, BOLA2, MBOAT7, PNMA8B, LDHC, RALBP1, HSP90AA1, TUB, POLRMT, CDKN1B, ZNF749, LPIN2, UTP4, CNTNAP1, TMEM63C, BEX1, AP5S1, ZDHHC5, MYZAP, NOS1, ANKRD54, FAM135B, TMEM268, SULF2, COX11, FDXACB1, RPAP1, GRIPAP1, SYT15B, ZNF285, HSPA8, PPP1CA, SEC23B, ZFYVE1, ZBTB25
Column: elife-70779-fig8-data2.xlsx-Raw_enrichment_results-Unnamed_282
Caption: of the adjusted p-value of each term. See also Figure 8—source data 1 and **Figure 8—source data 2**  Enrichment results of the genes in the consensus module (colored ‘turquoise’)

Genes (356): HECTD4, SH2D3C, PIM2, CST6, PPP4R4, LANCL3, MPND, EVPL, TCEAL1, TTLL12, DUSP26, RNF112, CABP1, LENG9, KCNC1, TUNAR, SLC25A25, ZNF223, SULT1A1, YBX2, NAB2, SNN, FANCF, CLP1, AKAP11, PRKCG, MRM3, ATP6V0A1, KCNV2, TMEM143, ZNF610, CYP27B1, ST3GAL2, HES7, PTGES3, SPTLC1, HIPK4, PDXP, AKAP8, GALNT18, KCNK4, EGLN2, CHIC1, GRIN2B, TTC9B, NT5DC3, BICDL1, INSM2, RANGRF, ERVK3-1, ZNF503, TEKT5, ZMYND11, MEI1, CLCN4, GNPNAT1, CACNB1, DLEU7, ABCG4, HAS3, TPX2, MEIOB, CALM1, UBE2I, ACY3, TEX30, ADCYAP1, SLC2A14, VSTM2L, ARSG, ZFTA, SMIM45, SERGEF, RAC3, PRNP, LIAT1, SPATA7, SPTBN2, OTUB2, KPNA3, ASTN2, CRY2, CARNMT1, CCDC120, CENPP, HRK, GSPT2, C20orf203, CORO2A, ELAVL1, ACSL4, UNC13C, WASF3, MICU3, GNB1L, SLC8A3, SYP, ZW10, EIF3L, BEGAIN, KBTBD3, HLF, NGB, NPTN, RPTOR, KSR2, CCDC92, CTXN1, CRYM, MNT, CDIPT, LRRC57, BEAN1, RFPL2, FBXL19, KDM8, RGS6, RPS6KA6, CKMT1B, C10orf95, PAK1, ZNF77, BTBD18, SUMO3, SCN8A, ADAT1, ZFY, DOC2A, GALNT8, ABHD8, PLPPR1, ST8SIA2, YWHAZ, GABRQ, ZSWIM9, INPP5F, VAMP2, CSMD3, UPK1A, FUT1, RAB6A, PTPRA, DCLRE1A, STRN4, ZIK1, NIP7, ZFP3, FANCM, ITFG1, CABP7, STK26, DNAAF2, EPS15L1, SLC25A17, HSPA12A, SPATA2L, CBLN1, PARVB, ZNF774, HSD11B2, YWHAB, THEM6, TBC1D25, CENPN, RMI2, SLC1A6, GALC, CHGB, NETO1, PTGES3L, OPA3, CACNG8, GRB2, CALM3, ATP8A2, TBC1D10C, SLC2A6, PLCXD1, PANK2, KCND1, NIPA2, KCNA5, NUDT4, MUC6, HEATR3, GRAMD1B, AP1B1, AMER1, PALM, SPTY2D1, HTR2A, SNAP25, GRIN1, RORA, KRT18, MAGED1, ZNF839, CHRNA3, RTN1, RTL5, CD82, GNAZ, SLC39A6, RHOT1, FRAT2, CES5A, LYPD5, SCN4B, OTUD5, EXOC6, SYN3, RAP2A, LRRC28, FLRT3, CDHR1, CDKL5, LRFN5, TMEFF1, PCSK1N, LSM12, SLC7A8, XYLT2, RNF6, WDR4, DUS1L, DNAJA1, TTLL1, CALY, PISD, BECN1, ZNF213, ADORA2A, ANKS1B, LRRTM3, SLC37A4, GNB5, SPATS2, FBXW5, KCNJ11, EFNB3, ZNF134, BIRC2, FOXD4, PEX26, NSMF, GNPTAB, DUSP5, GRIN2D, UCHL3, NOS1, GLA, KCNK9, AKAIN1, TNFSF9, ACP2, LDHC, MFSD11, MESP1, MCHR1, TIMM22, GGA3, PFKP, IRS2, RCVRN, SCO1, TTC5, CANT1, CCDC62, SLC9A6, AS3MT, SPRED1, C19orf73, GDE1, EPB41L3, PABIR1, EIF4G2, OXGR1, MRPL42, HAUS2, OAT, MIEF1, APBA2, CWF19L1, ZFP28, GPR137C, TUBB4A, ERCC6L2, ZFP1, KCNS2, AP2A1, USP22, TNFRSF11A, TMEM63C, NAPG, IFIT1, PTPRO, TSPYL2, FLRT2, STRN3, FBXL20, MMP17, SLC5A3, RRN3, PDXK, SEZ6, UNKL, RTBDN, ZNF875, MAPK8, PTPRE, ZFP91, KCTD2, TOP6BL, MMD, URB1, SFXN2, MAPK6, PNMA1, ANKRD2, DCTN5, TLE4, RIC3, RALBP1, TANGO2, WDR45, MINAR1, KLHL26, B3GNT4, BCAS4, KLHL42, ARF3, NNAT, WDR37, GRIA4, FASN, GARNL3, DCT, NUP50, RAD51D, DNAJC9, AKAP5, USP7, PVR, CHRNA7, NAA20, MSL1, FXYD6, IL11, ARHGEF9, UTP4, COG1, TERF2, KBTBD4, WBP11, VPS26B, TMEM117
Column: elife-70779-fig8-data2.xlsx-Raw_enrichment_results-Unnamed_283
Caption: of the adjusted p-value of each term. See also Figure 8—source data 1 and **Figure 8—source data 2**  Enrichment results of the genes in the consensus module (colored ‘turquoise’)

Genes (357): SMIM17, TMEM62, NGB, METTL1, PTHLH, NDEL1, UTP23, NELL2, CHTF8, VPS53, GPR176, OGDHL, PSMC1, RRP12, STAC2, SCN2B, HAPSTR1, RTL9, DACT3, GALNT18, RAB35, ST6GALNAC6, ARNT2, EFNB2, ULK1, TOM1, KCNMA1, SERGEF, CAMKK1, GRIN2D, RTL6, MAGIX, RFC5, KCNH3, NLE1, ANKRD54, FAM156A, GAL, ARPP19, SCN4B, ADNP, PPFIA3, GABBR2, WNT10B, AP4S1, NECAB3, RNF208, RASGRF1, CALB2, PANK1, TMED8, BAAT, TUBGCP5, TOMM40, NUP88, IGFBP6, EVPL, ACTR1A, SREBF2, CSNK2A3, MAPK8IP1, UBE2S, ZFP91, PKNOX1, ARHGEF7, HAUS2, MAST1, RHBDL3, RPH3A, FRMD3, MESP2, SIX4, PITRM1, PTGES2, MSL1, CLEC16A, LRRC28, TUBA8, C11orf71, RNF6, EBF3, CCSER2, CCDC120, OTUD7A, SNN, TTC9, ATOH7, SMARCA2, MRPS16, CDKN3, CATSPERZ, TSPAN18, MAGED2, NIP7, LYSMD4, SLC2A3, ZNF174, PRIM1, RAB37, GCAT, MED6, WNT8B, PRKCB, SF3B2, CYTH2, MLX, MYZAP, GPR12, ADAMTS10, KLHDC2, FOXK2, PARPBP, CKMT1A, TOP6BL, ARHGAP28, FIGNL2, ZNF235, FKRP, RAP2A, NUDT10, ARMC7, AMER1, NEURL4, PARN, SVIP, WIPF2, ATRNL1, ADAT1, SIRAL2, SAMM50, TTC8, VPS11, CBX8, ST13, NTHL1, TANGO2, CYP26A1, CENPP, GLB1L3, XKR7, KCTD13, GP6, H4C16, EXOSC6, SLC16A8, LDHC, SEPTIN3, ZNF706, BTBD18, APBA1, ABCC8, CACNA1I, NOB1, AQP3, CACNA1G, WFDC2, AFG3L2, GPC3, RNF215, VCPKMT, KCNJ12, ATF5, RERG, CLCN7, PHKB, TIMM22, SYNGR4, DIP2C, STX1B, AS3MT, TACC2, DCAF4, AQP11, IGSF22, EEF2K, RNASEH2B, TLE6, SCARF2, SLX9, PDHA1, ZNF410, DDA1, LDOC1, WSB2, ELAVL1, MORN4, ZNF814, ADPRM, BLTP3B, KSR2, MYO5A, SAFB, RTN4RL2, UNC119B, PPP1R3E, BAIAP3, DNAAF2, CACNG7, VAC14, FSIP1, SPIRE2, ARMCX1, ZNF484, USP2, LHB, HEATR3, LMO1, SPATA7, WIZ, SLC12A6, SPRN, TRAF3, HOMER3, TLCD3B, EML1, MYCBP2, PNPLA7, AASDHPPT, CRK, SLC25A17, ATP1A3, VAMP1, SYNJ1, ADRA1D, BMERB1, DZIP1, PPP4R4, GAS7, ASB12, USP9Y, SYT12, MACROD2, LARGE1, CCDC88C, GNAO1, DLEU7, RUNDC1, DOP1B, THOC5, KCNAB3, TK1, PCSK2, ZNF222, GATD3, SLC35A2, CDH13, VAMP2, KIRREL2, GIT1, THUMPD1, ZNF367, TOLLIP, MED26, CCDC86, PFKP, SLC1A1, GNPNAT1, KCND1, RBM20, AMDHD1, RLIM, PNMA3, MBOAT7, AKAP8, PNMA6A, GSG1L, HCCS, RAB9B, SPTY2D1, MISP, UNC5D, MCAT, NTN4, HDX, TTI1, LENG9, SEMA6B, NMRK1, FASTKD5, COG1, UNC45A, ZNF530, PHLPP2, ADAMTSL2, LYNX1, NOG, STK24, BAIAP2, ABRAXAS2, SPTB, ABCB9, XK, MYPOP, HSP90B1, SPINDOC, PLEKHA5, NXPH4, PLD3, DMWD, EIF3C, CA12, NLRP2, MOCOS, TRAPPC9, GALR2, G6PC3, FASN, ZNF569, ATP6V0D1, TUNAR, VAPA, TOX3, BCR, LTBP4, DENR, PARP2, PDGFD, SSTR1, GNB5, TMX4, STXBP1, PITPNM1, CD276, CDK8, CELF1, PPME1, TESC, SYN3, CMTM4, PLPPR1, VAT1L, KCNA1, PTPRM, POLR3F, SLC23A2, DLK1, UPB1, NPHS1, PDZD8, MMD, CAMSAP3, MSANTD4, ZDHHC2, PTGR3, NRGN, DOK6, CFAP61, TRIM32, PTGES3L, SLC47A1, CNNM2, ASMTL, MAN1B1, ENOX1, ZNF584, NEUROD2, PABPC1L2B
Column: elife-70779-fig8-data2.xlsx-Raw_enrichment_results-Unnamed_284
Caption: of the adjusted p-value of each term. See also Figure 8—source data 1 and **Figure 8—source data 2**  Enrichment results of the genes in the consensus module (colored ‘turquoise’)

Genes (356): ZSCAN29, ZNF835, TMEM184B, PTPRO, ZNF134, GLB1L2, TIMP2, NOMO3, NETO1, VLDLR, NIN, SLITRK4, MYPOP, UBE2G1, SFXN2, MAGIX, INTS6, PHLPP2, DLG3, TRAP1, BRSK2, TLCD3B, PRSS36, TMTC1, AARS1, ELK3, ATF7IP2, CACUL1, TLE5, HSD11B1L, UBQLN1, PRNP, PLCB4, FADS6, TTLL12, PKD1, SCARB1, PITRM1, HS6ST3, MAP3K9, SRP54, KRT17, SIM2, R3HDM2, MBTPS1, TMED6, POLR3E, WDR76, RAB15, CACNA1F, CDKN3, PARG, SPTY2D1, STS, TAOK3, IGSF22, PIP4P1, NCALD, SPPL3, CCNDBP1, H2AJ, ZNF132, EPS8L1, RPAIN, ZC4H2, KCNA5, SEZ6L, GRIPAP1, CYTH2, COX10, MAPK8IP3, LONP1, NOL6, TRO, GGT7, RRP1B, UNC119B, GGA3, ERICH6B, LIN7B, PPP3CB, ARVCF, TCF20, SLC6A4, ZSCAN1, GLT8D2, PNMA6A, KCNE2, GRIN1, WSB2, KCTD14, CSNK1G1, ZFP91, ATRX, DNM1, PDCD11, IFFO1, RNASEH2B, GPR176, TESMIN, PIP5KL1, PI4K2A, CARMIL2, FAM163B, RBP4, NUDT11, GFRA1, MAGEL2, PUS1, CDYL2, EIF2AK4, ZNF711, LPCAT4, HABP4, GPR12, NR4A1, YPEL4, SPTBN4, TCERG1L, CDS2, ASB16, CLEC4G, AMFR, WASF3, ST13, TOM1, BRF2, EFL1, GRK2, MSL1, GTPBP3, ADSL, SNAP29, ACTR5, BECN1, PKNOX2, ALDH1A2, GEMIN4, INSYN1, CLPTM1, MAP2K4, ALOXE3, SOX1, MARK2, ESRRA, NLK, PNMA6F, GTSE1, NPIPA2, MBOAT7, PSMD7, EPS15L1, NF2, SNCG, TMED3, ABR, FGD1, RAPGEFL1, CYP2E1, ARMCX2, DKK3, ZNF317, RALBP1, SCARF2, CSNK1D, PLEKHA1, PIM2, CARMIL3, NUMBL, CMAS, KCNG2, RAD21, ZNF484, CFAP410, SLC35E4, NLGN2, FBXO21, NR4A3, LIN52, RAB37, FOXJ2, CALR, REXO5, PARVB, CA7, USP12, KIF20B, SLC43A2, BOLA2, PFAS, TP53I11, TMEM38A, FLRT3, AKR1E2, ACOT8, LILRB5, ARPP19, OSTF1, ZFYVE1, MYO5A, SAMD15, DTX1, ARHGAP44, BFSP1, NOG, TOX3, MC1R, LMTK3, EIF3L, NOVA2, LBHD2, SDR9C7, TUNAR, THY1, ZNF223, PGAP4, ACY3, NALF1, SNN, LARP4B, WDR45, ABCB9, FBXL19, TSPYL2, KLHDC2, RCCD1, USP47, TXNDC11, CERS3, EXOSC1, CCDC86, RCVRN, MOAP1, GRIA4, NPAS1, DGKE, GCH1, GRIN2D, P4HA3, MYG1, FHOD3, CDC50B, MAMDC2, PWWP3B, PSMC1, AKAP10, AMDHD1, RANGAP1, ADARB1, GUCY1A2, INSM1, PLPPR3, AHSA1, PVALEF, DPAGT1, ZNF473, PRPF19, CADM1, SLC45A4, SEMA4G, RUNDC1, PLPP6, POLR3A, SLC32A1, CALM1, IPO5, NUP93, PRPSAP1, ZNF540, RNF20, TRAPPC2, TNFRSF13C, TRPC5, ZNF628, RASD2, ARHGAP35, KCNG1, LY6E, VPREB3, C20orf203, SBK1, NT5DC3, KBTBD4, SLC17A7, CA10, SH3KBP1, SEC23B, DGKZ, PACS1, SEC23A, WNK2, NPTX1, LRFN3, ATP23, RAB12, TTC7B, RNF157, TM9SF2, LONP2, PSMD11, SBNO1, MPZL3, UNKL, ZMYND19, PTPN5, RNMT, FBXL20, METTL15, DDN, OBI1, SUGP2, LYSMD4, CALB2, VCPKMT, RDH13, GNAL, SYNDIG1, NAPG, PRPF40B, ACTR6, SYT12, SLC16A8, KBTBD3, NUP50, ZNF559-ZNF177, ZNF233, KCNC1, LZTS3, PABPC1L2A, UTP4, CYSRT1, SYNE4, ALG11, MMP21, SLC25A16, VAT1L, CHRNA7, NRIP3, VPS37A, RASL10B, CNNM2, SYP, SH2D3C, BBIP1, RTL1, BRINP1, RTL8B, GDPGP1, C14orf132, TBCD, DYNLT3, DEGS2, SLC38A1, DEDD2, DUSP3, ZKSCAN2
Column: elife-70779-fig8-data2.xlsx-Raw_enrichment_results-Unnamed_285
Caption: of the adjusted p-value of each term. See also Figure 8—source data 1 and **Figure 8—source data 2**  Enrichment results of the genes in the consensus module (colored ‘turquoise’)

Genes (357): ASB7, CAMK2G, SUDS3, N4BP1, BAIAP2L2, DESI1, EIF2AK4, FAM180B, PDXK, ARMH4, DDX55, ST8SIA1, CDK5R1, NDN, HTR2C, AS3MT, SYCE1, SLC35D4, FOXK2, AARS1, HLCS, FLRT2, SLC23A2, CDC6, THRSP, ZNF671, BUB1B, SLC35G6, ST6GALNAC6, ALG12, SLC35G1, CALCOCO1, TSPAN7, SACK1D, AARD, ZNF324B, CLUL1, NAPB, CCDC86, RRAD, FAM90A1, CHIC1, ATP9A, WARS1, CERK, POLD3, CNMD, LIPC, STX1B, RALBP1, MARS1, RORA, RAB40B, AKR1E2, DKK3, UBE2O, TRIM72, CDR2, RHEBL1, FBXO33, HSP90AA1, UBQLN2, KLF9, SLC25A25, GSPT1, STT3A, TRIM69, CYTH2, MOB2, DPF1, FBXW2, TRIM9, CAPRIN2, DNAJB7, KCNJ4, SYP, FAM120A, USP22, TTC36, BMAL1, AVPI1, PRSS3, PRR36, DBH, EIF5, UNC13A, ATL1, POLR3F, SHROOM2, CCDC106, DNMT3B, C14orf132, NLRP2, NF1, MTMR7, C2CD5, ARK2C, EID3, LENG9, KRT8, SLC16A7, LDAF1, TBC1D8B, ASPHD2, AASDHPPT, RTL6, TNFSF9, MMS19, UROS, RAPGEFL1, MINAR1, SRRM4, OXGR1, RAB26, CRB3, VAPA, GEMIN7, TMEM272, WSB2, SULT1A2, GRIK4, SYNDIG1L, TUBB3, INA, SULT4A1, EIF5AL1, GOLGA2, SULT1A4, TMOD1, RBFOX3, RNF208, INTS6, WNK2, CX3CL1, UBR7, ZNF219, GLRA2, ADCY9, GRIN3A, MSANTD4, RILP, MTHFD1, MPPE1, ACOT4, EPS8L1, TVP23A, ACTR5, WDR37, VWCE, GNAL, CALM3, HTR7, AFF2, CALML3, TRMT6, RASD2, MAP7D2, NUMBL, SPPL3, ZSCAN18, TFE3, NEUROD2, CALHM1, IPO7, SPNS2, GLG1, GNAO1, ST3GAL2, GCH1, TUBB4B, MYZAP, ZNF426, ALKBH8, DDX21, PGBD4, PHLPP2, RTL8C, DGKE, ARMCX5, PIF1, P3H3, RRP7A, DCAF11, RPA1, EIF3A, ZNF526, GAL, GAS7, ZNF235, GGNBP2, NUP93, ASGR1, DIAPH2, GNA11, ZFP92, STK24, DDRGK1, KCNA4, IFFO1, WDHD1, ZPR1, BICDL1, PDZD4, GRK3, OTUD5, ANKEF1, PTPN5, PRC1, MEIS2, HS3ST3B1, OTUB1, DCUN1D2, SLC35E1, USP51, PTGR3, CHRM4, TTC3, AMIGO2, NTHL1, KLC2, CDYL2, SPMIP5, IGHMBP2, TERF2, C19orf73, HAP1, TRPM2, TRO, PRDM11, NAB2, CLP1, PPP1R12C, PPP2R2D, CLIP3, PPP1R37, AKAP1, CENPN, RBFOX2, FSCN2, ZNF229, TANGO2, TXNDC11, PPP6R1, RCCD1, RPS6KA4, NALF2, JOSD1, RNF20, TIMM8A, GPHN, ZMYM3, ELK3, CERS3, ARMC6, P2RX6, RFK, PCCA, USP12, AZU1, PARD6A, RANGRF, CACNA1B, BBC3, FAM24B, KCTD2, STX17, NOVA2, ZNF821, HSDL1, CAMKK2, RGS6, LIG4, DCAF4, HSP90B1, KLLN, CABP7, PIN1, GALNT9, VAC14, AHSA1, EVPL, C2CD2L, PDZD7, ZNF48, ZSWIM3, FAIM2, TOM1L1, STOML1, ASH2L, SERGEF, APMAP, RBBP9, INSM2, SHOC2, ANKRD13D, GSKIP, KCNV2, SLC66A2, PPP1R3F, UNC119, TTC7B, BRI3BP, SUCLA2, CD274, RASL11A, CPEB1, PRPSAP1, HS3ST4, SYNE4, ZNF549, NDFIP2, MPP3, ZDHHC13, RAD23A, DBP, RMI1, CRK, PITPNM2, TSNARE1, NPAS1, RPTOR, NUDT10, ARHGAP44, KCNC3, KCND1, LY6H, HES7, AZIN1, NAA20, VAT1, PTGES3L, ZC3H7B, WASHC2A, TMUB2, CDK17, LMTK3, ZP1, PCBP3, NOMO1, FAHD1, SCAF1, FADS6, WBP11, GSS, ZSCAN29, MAGED4B, VCPKMT, ABHD8, B3GAT1, GPR68, TUBGCP4, SNAP29, EGLN2, IGSF22, SAMM50, DDX54, OSBP2
Column: elife-70779-fig8-data2.xlsx-Raw_enrichment_results-Unnamed_286
Caption: of the adjusted p-value of each term. See also Figure 8—source data 1 and **Figure 8—source data 2**  Enrichment results of the genes in the consensus module (colored ‘turquoise’)

Genes (353): UBE2L3, PYGB, M6PR, EXOSC6, MEIS3, TUBB8, ADRA2A, ZNF180, MED16, JMJD6, NOPCHAP1, EPN1, MEI1, SFXN3, RAB14, SAMM50, NPIPA7, ANKRD16, NCBP1, NLRP2, ZNF285, BRD3OS, MAGED4B, POLR2C, GNAL, HSPA12A, LDHC, MMP24OS, OCEL1, GNB3, QTGAL, TECTA, GLG1, PPP6R1, DISP2, BMAL1, PYCR3, DUSP8, CORO7, NECAB2, PARVB, POLR2A, KIF11, NUP50, TLL2, MTFMT, CA11, FBXO34, AKR1C2, BRSK1, CTR9, TESMIN, NUDT10, ARNT2, ATP7B, MPPED2, THAP11, PLCB1, PANK1, SLC12A5, MBNL2, PPP1R16B, TSC22D3, ST8SIA5, WIPF2, SHFL, ST8SIA2, TAOK3, RTN4RL1, RCVRN, IL34, FOXRED2, NHSL2, TTC19, ZSCAN1, RACGAP1, CCDC92, GRK5, SPHK2, DNAL4, ZNF287, GATC, AKAP1, RAB40B, TM2D3, EPX, SUPT16H, ZNF668, GCNT1, NEURL1, CCDC157, ASB7, SPINT2, USP27X, AASDHPPT, TGFBR3L, SLC35F2, SLC25A32, IPO4, NACC1, TUBGCP4, LRFN5, FAM156A, CHRDL2, ADAM12, BCL11B, ATRN, ZNF286A, SPATA7, PTGES2, CLIP3, RRN3, ADGRB1, CAMSAP3, SLX9, AP3B2, MAP2K4, TMEM106C, ST3GAL2, ASAH2, SYT13, GTPBP3, KRAS, TMEFF1, AMFR, EEF2K, ALOX15, ATP1A3, FNDC3A, CNNM2, MAGEH1, RNMT, RNF157, SFTPA2, IQSEC3, KIFBP, GPR68, TRAF3, ATP6V1C1, ZC3H7A, ARMCX1, SLC12A6, SMC2, RBFA, PRC1, P2RX6, PNMA1, PIP5KL1, SULT1A4, DUSP3, CHP2, RPS6KA3, TM9SF2, CALB2, NKPD1, RNF34, MLST8, PLCXD1, PTPRO, ZBTB25, CAMKK2, POLE, HLF, TPM1, SNAPC2, TMEM184B, DLG3, ALDH1A2, ZNF329, SLC66A2, NOS2, RITA1, NSMF, SLITRK1, ACRV1, DIAPH2, ZFYVE1, GSK3A, CBX8, RORA, GARIN5A, ATP6AP2, SEC23B, IDS, PPP1CA, TXNDC16, GPRASP1, KDM8, NALCN, DHRS11, ADAD2, ALG8, GLT8D2, PIGS, PTPN5, ENTPD6, GRIPAP1, FXYD2, HAP1, ARMC7, PFKP, NRXN2, CNIH2, TEF, ATP2B3, TFE3, VAPA, PRMT1, TUBA1B, NRXN3, MPP2, EID3, CES4A, UBE2R2, TP53BP1, AGTPBP1, PCNT, CBLN1, ZDHHC21, NXPH4, ZNF562, PCDH8, PPP5C, MAP1S, UBE2O, TMEM132A, KIF5A, TOP1, RUNDC3A, HINFP, WDR25, CIT, WDR44, SNRPN, LRRC10B, CFAP61, CYSRT1, GUCY1A2, ZDHHC13, L1CAM, ADCYAP1, ZNF169, CENPN, MAZ, AACS, CYP24A1, EIF2S1, NECAB3, CDKL1, PYDC1, ZNF382, CACNG2, ANKRD29, DACT3, CBX5, FLRT1, TAFA2, MED26, PKD1, KRT18, LTBP2, FLT3, PARN, DEF8, UBL3, RPA1, RUNDC1, MCOLN1, DBP, PCDH19, PISD, SCARF2, PDGFRL, NAPB, MTRFR, TMEM25, ZFP1, BTBD10, ZCCHC3, SLC43A2, SLC1A1, CDS2, PACSIN2, TPCN2, ARL2BP, UNC79, EXT1, ARHGDIA, ZFYVE27, TRPM2, CHMP1B, SMIM10L2A, DACT1, DENND5B, KCTD2, PNPLA5, SYAP1, SYT5, SLC25A42, TRUB2, NELL1, VAMP2, UBQLN2, IRS2, LRRC37B, C10orf88, GSKIP, HPS4, CCDC120, EGLN2, TRMT61A, NIN, SNAP25, DYRK1A, MSL3, FZR1, ISLR2, CLEC16A, ATG13, BCAT1, ZNF385C, PTMS, PDCD11, APAF1, PPP1R37, ZXDB, SORD, BAIAP2, DPYSL4, ASIC2, ANKRD2, ZNF689, CBX6, SLC7A1, GRIN3A, TAFA5, ZDHHC5, SEC23A, C1QTNF4, SYNGR3, LGMN, FAM120A, CCDC88C, DLG4, SEZ6L, AP3M1, SPRED1, ZFAND5, ZNF821, STAR, GAS6, ZNF416, RIC8A
Column: elife-70779-fig8-data2.xlsx-Raw_enrichment_results-Unnamed_287
Caption: of the adjusted p-value of each term. See also Figure 8—source data 1 and **Figure 8—source data 2**  Enrichment results of the genes in the consensus module (colored ‘turquoise’)

Paper: PMC9005191 (part 32 of 167)
